Paper: PMC5912199
Source: Rummagene, which extracts columns of genes from supplementary tables. Genes are given as human symbols even where the study used another organism, and not in the table's order.

Column: zjev-7-1458574.nxml--Gene_name
Caption: according to the information from The Human Protein Atlas database [49–51], as shown in **Table 1**  Summary of 60 Features selected from the LOO modelACTBACTC1ANKRD62APOEATRCDC14ACFAP44CHD2CHD7CNOT2EGFRHRCITGB3LRP1BMTMR3NKAPODF2POTEEPOTEKPPPIGPRSS3REV3LSCN2ASPTBN1TMEM87AXIRP2ZNF33BZNF804APRPF4BBAZ1BCCDC191CNTLNKIAA0100NEBTRPM6ZKSCAN5ZC3H13DSTEGLN1/PHD2KDM5ANCAPD3NEXNSETD2ADAM17CACNA1BGOLGA6L2IQCA1LTTNF5EIF3AMYO6CALD1NRAPCREBBPCCDC136MSL2KMT2AZNF77USP33SORL1
Genes (58): TTN MTMR3 PPIG NEXN KMT2A ZNF33B NKAP SPTBN1 USP33 MYO6 DST BAZ1B CDC14A SETD2 CHD2 EIF3A NEB REV3L ZNF804A NRAP POTEE ZNF77 ACTB EGFR ADAM17 PRP4K GOLGA6L2 CFAP44 LRP1B CCDC191 KDM5A ACTC1 MSL2 NCAPD3 HRC SORL1 CALD1 APOE ANKRD62 SCN2A F5 ZC3H13 ODF2 CHD7 CNOT2 ITGB3 TMEM87A ZKSCAN5 DRC11L TRPM6 BLTP2 PRSS3 CACNA1B ATR CREBBP CCDC136 XIRP2 CNTLN
